Source: Rummagene, which extracts columns of genes from supplementary tables. Genes are given as human symbols even where the study used another organism, and not in the table's order.

Genes (27): BPTF CNOT4 EPC1 EXOC1 FASTKD2 FBXW7 GIGYF2 HACL2 HCFC2 HIGD1A IDH3B IL4R KALRN KIF20B KPNA4 MRPL14 MSH3 MYO1B NCAPG2 NFIL3 NUP188 PFDN5 RAB11FIP5 RNF130 SHANK2 TCF12 TUT4
Column: pone.0155911.s001.doc-1-FHPI
Caption: Table A in **S1 File**  Table A: Number of primary (FHPI) & secondary (SHPI) intra-species protein-protein interactions involving human MYC, APC and MDM2 as retrieved from the IntAct database.Table B: List of significant motifs observed by de novo analysis in MYC.Table C: List of significant motifs observed by de novo analysis in APC.Table D: List of significant motifs observed by de novo analysis in MDM2.Table E: Summary of FHPI protein 3D structures used for PepSite2 studies.Table F: Results of docking of predicted OLPs against respective FHPI 3D structures in PepSite2.Table G: Results of BLASTP search with the OLP sequences against all human proteins in the SwissProt database.Fig A: Distribution of OLP scores for randomly generated FHPI networks.Fig B: Degree distribution of primary interactors of MYC.Fig C: Degree distribution of primary interactors of APC.Fig D: Degree distribution of primary interactors of MDM2.Fig E: OLP identification in human APC protein. (i) Three OLP sequences (each marked by a different background colour) were identified by Multiple Sequence Alignment of the peptide sequences in APC corresponding to all significant motifs (E-value<1.0) inferred by MEME from its SHPI network. (ii) Diagrammatic representation of an OLP sequence 416YCETCWEW423 (marked with blue background) identified in APC, which may interact with three FHPIs. The nodes representing oncoproteins have been marked with a red border.Fig F: OLP identification in human MDM2 protein. (i) Six OLP sequences (each marked by a different background colour) were identified by Multiple Sequence Alignment of the peptide sequences in MDM2 corresponding to all significant motifs (E-value<1.0) inferred by MEME from its SHPI network. (ii) Diagrammatic representation of an OLP 456GHLMACF462 (marked with pink background) identified in MDM2, which may interact with four FHPIs. The nodes representing oncoproteins have been marked with a red border.Fig G: OLP identification in human GASP2 protein. (i) OLP identified by Multiple Sequence Alignment of the peptide sequences in GASP2 corresponding to all significant motifs (E-value<1.0) inferred by MEME from the SHPI network from three FHPIs- ADRB1, ACM1 and CALCR. (ii) Diagrammatic representation of the OLP 452WFWDRDEACFDLNPCPVY469 that may be predicted to interact with the three FHPIs- ADRB1, ACM1 and CALCR.Fig H: Screenshots of peptide-protein interactions predicted by PepSite2 server. Images for peptides from MYC_HUMAN.Images for peptides from APC_HUMAN.Images for peptides from MDM2_HUMAN.Fig I: Surface Accessibility predictions from SCRATCH prediction server for:(i) MYC_HUMAN, (ii) APC_HUMAN, (iii) MDM2_HUMAN.(DOC)  Click here for additional data file

Genes (6): ANKRD17 CYTH2 EPAS1 GIGYF2 NCKAP5 RBM4B
Column: pone.0155911.s001.doc-2-FHPI

Genes (16): ARHGEF6 FKBP3 HLA-DMB JUND MAP4K4 NEFM NOP53 PHF7 PIM1 PIM2 RIDA RNF8 TSNAX USP2 YY1AP1 ZNF326
Column: pone.0155911.s001.doc-3-FHPI

Genes (41): ANKRD17 ARHGEF6 BPTF CNOT4 CYTH2 EPAS1 EXOC1 FASTKD2 FBXW7 FKBP3 GIGYF2 HACL2 HLA-DMB IL4R JUND KALRN KIF20B KPNA4 MAP4K4 MRPL14 MSH3 MYO1B NCAPG2 NCKAP5 NEFM NFIL3 NOP53 NUP188 PFDN5 PHF7 PIM1 PIM2 RAB11FIP5 RIDA RNF8 TCF12 TSNAX TUT4 USP2 YY1AP1 ZNF326
Column: pone.0155911.s001.doc-4-Name_of_the_FHPI

Genes (26): ANKRD17 CNOT4 EXOC1 FASTKD2 FBXW7 FKBP3 GIGYF2 HACL2 JUND KALRN MRPL14 MYO1B NCAPG2 NCKAP5 NEFM NFIL3 NOP53 NUP188 PFDN5 PHF7 RAB11FIP5 TCF12 TSNAX TUT4 YY1AP1 ZNF326
Column: pone.0155911.s001.doc-5-Name_of_the_FHPIs

Genes (17): AGGF1 BAG5 BCO1 BRI3 CGGBP1 F8 FYCO1 GJE1 GRM1 MAP2K7 NFAT5 OGFRL1 PATL1 PI4KA RNF26 ZFTRAF1 ZNF804B
Column: pone.0155911.s001.doc-6-Top_hit_from_BLAST_search_of_OLP_sequence_in_human_protein_sequences_from_SwissProt_database_1

Paper: PMC4878775
